Paper: PMC11316377
Gene lists read by software from the paper's tables and supplementary files (Rummagene). Names were converted to human gene symbols, whatever the organism studied; row order is not kept.

Column: 11658_2024_Article_624.nxml-Table_1-Protein
Genes (8): AKT1, DDX5, FOXM1, KLF8, MZF1, PES1, TRIM24, ZFHX3
